Source: Rummagene, which extracts columns of genes from supplementary tables. Genes are given as human symbols even where the study used another organism, and not in the table's order.

Genes (6): PTPN11, PIK3CA, HRAS, SHC1, KRAS, EGF
Column: ijms-19-00896.nxml--Name
Caption: sub-network with essential nodes, as shown in Figure 5b; in the merged list (see **Table 3**)  Subgraph Centrality, Betweenness Centrality and Closeness Centrality of the nodes in the Sub-networkPIK3CAHRASKRASSHC1EGFPTPN11

Paper: PMC5877757
